Source: Rummagene, which extracts columns of genes from supplementary tables. Genes are given as human symbols even where the study used another organism, and not in the table's order.

Genes (1417): A3GALT2, AADACL3, ABCA12, ABCA4, ABCB10, ABCB6, ABCG5, ABCG8, ABHD1, ABHD5, ABI2, ABL2, ACAA1, ACADL, ACADM, ACKR1, ACKR2, ACMSD, ACOT11, ACOXL, ACP1, ACTN2, ADAM15, ADAM17, ADAM30, ADAMTS4, ADAMTSL4, ADCY10, ADCY3, ADGRF3, ADGRL4, ADRA2B, AGAP1, AGBL4, AGBL5, AGL, AGMAT, AGRN, AGXT, AHCTF1, AIRIM, AKNAD1, AKR7A3, ALDH4A1, ALG6, ALK, ALLC, ALMS1, ALPG, ALPL, ALPP, ALS2, ALS2CL, AMER3, AMPD1, AMPD2, AMT, AMY2A, AMY2B, ANGEL2, ANGPTL3, ANKAR, ANKMY1, ANKRD23, ANKRD35, ANKRD36, ANKRD53, ANKRD65, ANKZF1, ANO10, ANO7, ANXA4, ANXA9, AOX1, AP4B1, APLF, APOB, AQP10, AQP12B, ARHGAP29, ARHGEF10L, ARHGEF16, ARHGEF19, ARHGEF4, ARMC9, ASAP3, ASB17, ASB18, ASIC4, ASNSD1, ASPM, ASTL, ATAD3B, ATAD3C, ATF6, ATG4B, ATG4C, ATIC, ATP13A2, ATP1A4, ATP2B2, ATP6V1B1, ATP6V1C2, ATP8B2, ATPAF1, ATRAID, ATRIP, AUNIP, AVPR1B, AXDND1, B3GALNT2, B3GALT6, BARD1, BAZ2B, BCAN, BCAR3, BCL2L15, BCL9, BCS1L, BECN2, BEST4, BLZF1, BMP8A, BNIPL, BOK, BPNT1, BRDT, BROX, BSND, BTBD19, BTBD8, BTD, BUB1, C1D, C1GALT1C1L, C1QTNF12, C1orf141, C1orf146, C1orf167, C1orf185, C1orf56, C1orf87, C1orf94, C2CD4D, C2orf68, C2orf81, C3orf62, C8A, C8B, CA14, CACHD1, CACNA1S, CACYBP, CAMK1, CAND2, CAPG, CAPN10, CAPN13, CAPN14, CAPN2, CAPN7, CAPN8, CAPN9, CAPZA1, CARF, CASP10, CASP9, CASQ1, CASQ2, CATIP, CATSPER4, CATSPERE, CATSPERT, CAVIN2, CC2D1B, CCDC121, CCDC13, CCDC138, CCDC141, CCDC142, CCDC148, CCDC150, CCDC17, CCDC18, CCDC181, CCDC185, CCDC27, CCDC28B, CCDC30, CCDC74A, CCDC74B, CCDC88A, CCDC93, CCR2, CCR5, CCT4, CD101, CD1B, CD1D, CD1E, CD302, CD46, CD48, CD55, CD84, CD8B, CDC14A, CDC20, CDC42BPA, CDCA8, CDCP1, CDCP2, CDHR4, CDK11A, CDK15, CDK18, CDKL4, CEBPZ, CELA2A, CELSR3, CENPF, CENPO, CEP104, CEP350, CEP85, CERKL, CFAP210, CFAP221, CFAP276, CFAP45, CFAP57, CFAP65, CFAP74, CFHR1, CFHR4, CFHR5, CFLAR, CGN, CGREF1, CHCHD5, CHD1L, CHI3L1, CHIA, CHIT1, CHL1, CHPF, CHRNA1, CHRNB2, CHRND, CHRNG, CIART, CIB4, CIMIP2C, CIMIP6, CIROZ, CIRSR, CKAP2L, CLCA1, CLCA2, CLCA4, CLCN6, CLCNKA, CLCNKB, CLEC4F, CLHC1, CLIP4, CLK1, CLSPN, CLSTN1, CMC1, CMKLR2, CMPK1, CMTM7, CNGA3, CNKSR1, CNNM3, CNNM4, CNPPD1, CNR2, CNST, CNTN2, CNTN4, CNTN6, COBLL1, COG2, COL11A1, COL16A1, COL24A1, COL4A3, COL4A4, COL6A3, COL7A1, COL9A2, COLGALT2, COQ8A, CPLANE2, CPNE9, CPO, CPS1, CPSF3, CPT2, CPTP, CR1, CR1L, CR2, CRACDL, CRB1, CRCT1, CREG1, CREG2, CRELD1, CRIM1, CRNN, CROCC, CROCC2, CRYBA2, CRYBG2, CRYGB, CRYGD, CRYZ, CSF3R, CTSE, CYB5R5, CYP1B1, CYP20A1, CYP2J2, CYP4A11, CYP4A22, CYP4B1, CYP4X1, CYP4Z1, CYP8B1, CYS1, CZIB, DAB1, DALRD3, DAP3, DARS1, DARS2, DBT, DCAF17, DCDC2B, DCDC2C, DCLRE1B, DCST1, DDI2, DDR2, DDX20, DEMA1, DENND1B, DENND2C, DENND4B, DFFB, DGKD, DHX57, DIS3L2, DISC1, DISP1, DISP3, DLEC1, DMAP1, DNAH14, DNAH6, DNAH7, DNAI3, DNAI4, DNAJC10, DNAJC11, DNAJC16, DNAJC8, DNALI1, DNASE2B, DNM3, DNMT3A, DNPEP, DNTTIP2, DOCK10, DOCK7, DPH2, DPP4, DPT, DPYD, DQX1, DRAM2, DRAXIN, DRC1, DRC11, DTL, DTNB, DUSP11, DUSP12, DYNC2LI1, DYNLT5, DYSF, DYTN, ECEL1, ECM1, EDAR, EDEM1, EFCAB7, EFHB, EFR3B, EGR4, EHBP1, EHD3, EIF2AK2, EIF2AK3, EIF2B4, EIF5B, ELAPOR1, ELMOD3, ELP6, EMC1, EMILIN1, EML4, EML6, ENO1, ENTPD3, EPB41, EPCAM, EPHA10, EPHA2, EPHA8, EPHB2, EPHX1, EPHX4, EPRS1, EPS8L3, ERCC3, ERFE, ERICH3, ERMAP, ERO1B, ESPN, ESPNL, ETAA1, EVA1B, EVI5, EVX2, EXO1, EXOC6B, EXOG, EXOSC10, EXOSC7, EXTL1, EXTL2, EYA3, F13B, F5, FAHD2A, FAHD2B, FAM124B, FAM131C, FAM151A, FAM161A, FAM167B, FAM177B, FAM178B, FAM194C, FAM228A, FAM229A, FAM89A, FANCD2, FANCL, FAP, FARP2, FASTKD1, FASTKD2, FBLIM1, FBLN2, FBXO2, FBXO36, FBXO48, FBXW12, FCAMR, FCGR1A, FCGR2A, FCGR2B, FCGR2C, FCRL1, FCRL2, FCRL3, FCRL4, FCRL5, FCRLB, FER1L5, FEZ2, FGGY, FH, FHAD1, FIGLA, FIRRM, FLACC1, FLAD1, FLG, FLG2, FLVCR1, FMN2, FMNL2, FMO2, FMO3, FMO4, FMO5, FN1, FNDC7, FOXD2, FOXD3, FOXD4L1, FOXE3, FOXO6, FPGT, FRRS1, FSHR, FSIP2, FYB2, FYCO1, GABPB2, GADL1, GALM, GALNT14, GALNT15, GALNT2, GALNT3, GARIN4, GASK1A, GBP1, GBP2, GBP3, GBP4, GBP5, GBP6, GBP7, GCC2, GCFC2, GCKR, GDAP2, GDF7, GEN1, GGCX, GHRL, GIPC2, GJA9, GJB3, GJB4, GJC2, GKN2, GLB1, GLB1L, GLMN, GLMP, GLRX2, GMPPA, GNAT1, GNL2, GOLGA4, GOLPH3L, GON4L, GORAB, GPA33, GPAT2, GPATCH11, GPATCH2, GPATCH3, GPATCH4, GPD2, GPHRA, GPHRB, GPN1, GPR148, GPR153, GPR157, GPR161, GPR35, GPR75, GPSM2, GRB14, GRIP2, GSTM2, GSTM5, GTF3C3, GYPC, H3C13, H6PD, HAAO, HACL1, HADHA, HADHB, HAO2, HCRTR1, HEATR1, HEATR5B, HECTD3, HENMT1, HES4, HFM1, HHAT, HHATL, HHIPL2, HIVEP3, HMCN1, HMGB4, HMGCS2, HNRNPLL, HOXD1, HOXD11, HOXD12, HPDL, HRNR, HS1BP3, HSD3B1, HSD3B2, HSPG2, HTR2B, HYCC2, HYI, IAH1, IARS2, IBA57, ICA1L, IDH1, IFI16, IFI44, IFIH1, IFRD2, IFT172, IFT54, IFT70A, IGFN1, IGSF8, IGSF9, IKBKE, IL17RC, IL17RE, IL18R1, IL1A, IL36B, IL36G, IL36R, IMMT, INAVA, INKA2, INPP5B, INSRR, INTS11, IQCC, IQGAP3, IQSEC1, IRAK2, IRS1, ITGA10, ITGA4, ITGA6, ITGA9, ITGB3BP, ITGB6, ITLN1, ITLN2, ITPR1, ITPRID2, ITPRIPL1, ITSN2, IVL, JMJD4, KANK4, KANSL1L, KCNH8, KCTD3, KDM1A, KDM3A, KDM5B, KHK, KIAA1614, KIAA2012, KIAA2013, KIDINS220, KIF14, KIF15, KIF17, KIF2C, KIF9, KIFAP3, KLHDC7A, KLHDC8A, KLHL12, KLHL17, KLHL21, KLHL27, KLHL30, KLHL40, KLHL41, KMO, KPRP, KRTCAP3, KYNU, L1TD1, LACTBL1, LAD1, LAMB2, LAMB3, LAMC2, LARS2, LAX1, LCE3D, LCLAT1, LCT, LDAH, LDLRAD1, LDLRAD2, LDLRAP1, LEPR, LGALS8, LGR6, LHCGR, LIMS2, LMAN2L, LNPK, LOXL3, LPIN1, LRIF1, LRIG2, LRP1B, LRP2, LRPPRC, LRRC40, LRRC42, LRRC52, LRRC71, LRRFIP2, LRRIQ3, LTAP1, LTBP1, LTF, LUZP1, LY75, LY9, LYPLAL1, LYST, MAB21L3, MACF1, MAEL, MAGI3, MAN1A2, MAP10, MAP3K19, MAP3K6, MAP4, MAP4K3, MARCO, MASP2, MAST2, MATN1, MATN3, MBOAT2, MCOLN3, MDH1, MED8, MEGF6, MERTK, METTL18, METTL21A, METTL25B, METTL8, MFF, MFSD2B, MIA3, MIB2, MIGA1, MKRN2, MLH1, MLPH, MMADHC, MNMIP1, MOGAT1, MOGS, MON1A, MORN1, MPC2, MPL, MPP4, MPZL1, MR1, MREG, MROH2A, MROH7, MROH9, MRPL20, MRPL24, MRPL37, MRPL9, MRPS9, MSH4, MSH6, MST1, MST1R, MSTO1, MT1HL1, MTHFR, MTIF2, MTMR11, MTMR14, MTOR, MTR, MTX1, MTX2, MUTYH, MYBPH, MYO3B, MYO7B, MYOC, MYOM3, NADK, NAGK, NAXE, NBAS, NBEAL1, NBEAL2, NBPF1, NBPF10, NBPF14, NBPF26, NBPF3, NBPF4, NBPF9, NCKAP1, NCKAP5, NCKIPSD, NDUFA10, NDUFAF7, NDUFS1, NEB, NEK10, NEMP2, NES, NEU2, NEURL3, NEUROD1, NEXN, NFYC, NHSL3, NIBAN1, NID1, NIF3L1, NIFK, NIT1, NKTR, NLRC4, NME7, NMI, NMS, NMUR1, NOC2L, NOL10, NOL9, NOP58, NPHP1, NPHP4, NPHS2, NPL, NPPA, NPPB, NPR1, NR1I3, NR5A2, NRDC, NT5C1B, NTRK1, NUAK2, NUDT17, NUF2, NUP210, NUP210L, NVL, OBSCN, OBSL1, ODF2L, OLFML2B, OLFML3, OMA1, OPRD1, OPTC, OR10J1, OR10K1, OR2AK2, OR2B11, OR2G3, OR2G6, OR2L13, OR2L2, OR2L5, OR2L8, OR2M4, OR2T10, OR2T11, OR2T12, OR2T27, OR2T34, OR2T35, OR2T8, OR2W3, OR6F1, OR6K2, ORC2, ORC4, OSBPL10, OSBPL6, OSCP1, OSGEPL1, OTOF, OTUD3, OXCT2, OXER1, OXNAD1, P4HTM, PACC1, PADI1, PADI2, PADI3, PADI4, PADI6, PAFAH2, PALMD, PAPOLG, PAPPA2, PAQR6, PAQR7, PARD3B, PARP1, PASK, PATJ, PBXIP1, PCARE, PCNX2, PCSK9, PCYOX1, PDCL3, PDE11A, PDE4DIP, PDK1, PDZK1, PEAR1, PECR, PEF1, PER2, PER3, PERM1, PEX13, PEX19, PFKFB2, PFKFB4, PGAP1, PGBD2, PGD, PGLYRP4, PGM1, PHACTR4, PHTF1, PIGC, PIGF, PIGK, PIGM, PIGV, PIK3C2B, PIK3R3, PIKFYVE, PIP5K1A, PJVK, PKDCC, PKP4, PLA2R1, PLB1, PLCD1, PLCD4, PLEKHG5, PLEKHH2, PLEKHM2, PLEKHN1, PLK3, PLOD1, PLXNA2, PLXNB1, PM20D1, PMF1, PMS1, PNPT1, PODN, POLR1A, POLR3C, POMGNT1, POTEE, POTEF, POTEI, PP2D1, PPFIA4, PPM1B, PPM1J, PPOX, PPP1R12B, PPP1R1C, PPP1R21, PPP2R5A, PPP4R3B, PRAMEF1, PRAMEF10, PRAMEF11, PRAMEF12, PRAMEF15, PRAMEF19, PRAMEF20, PRAMEF4, PREB, PRELP, PREPL, PRG4, PRKAA2, PRKAG3, PRKAR2A, PROM2, PRPF3, PRR21, PRRC2C, PRSS38, PRSS50, PRSS56, PSD4, PSME4, PSRC1, PTCD3, PTCH2, PTGER3, PTH1R, PTH2R, PTPN14, PTPN18, PTPN22, PTPN23, PTPN7, PTPRF, PTPRU, PUM1, PUS10, PUSL1, PXDN, QSOX1, QTMAN, RAB11FIP5, RAB3GAP1, RABGAP1L, RABIF, RAD18, RAD51AP2, RAD54L, RANBP2, RAPGEF4, RAPH1, RASGRP3, RASSF5, RAVER2, RBM34, RBM43, RBM44, RCSD1, REG1B, REN, RERE, RESP18, RETREG2, RETSAT, RFTN1, RFX8, RGPD1, RGPD2, RGPD3, RGPD4, RGPD8, RGS2, RGS7, RGSL1, RHBG, RIMKLA, RIT1, RMDN2, RNASEL, RNF115, RNF19B, RNF207, RNF223, RNPC3, RNPEP, RNPEPL1, RO60, RPAP2, RPF1, RPL22, RPS6KC1, RPTN, RSAD2, RTCA, RUFY4, RXFP4, RYR2, S100A2, SAG, SAMD11, SASS6, SCAP, SCCPDH, SCLY, SCN10A, SCN11A, SCN7A, SCN9A, SCNM1, SCNN1D, SCP2, SCRN3, SCTR, SDC1, SDE2, SEC16B, SELENOF, SELENON, SELP, SEMA3B, SEMA4A, SEMA4F, SEMA6C, SEPTIN10, SERINC2, SESN2, SETMAR, SFT2D3, SFTPB, SFXN5, SGO1, SGO2, SH2D5, SH3YL1, SHCBP1L, SHISA5, SLAMF7, SLAMF8, SLAMF9, SLC16A1, SLC16A4, SLC19A3, SLC1A7, SLC22A13, SLC22A14, SLC23A3, SLC25A12, SLC25A24, SLC25A34, SLC26A6, SLC26A9, SLC2A5, SLC2A7, SLC30A7, SLC35D1, SLC35E2B, SLC35F5, SLC3A1, SLC44A3, SLC45A1, SLC4A1AP, SLC5A6, SLC5A9, SLC67A2, SLC6A20, SLC6A9, SLC9A2, SLC9A4, SLC9C2, SLFNL1, SMARCAL1, SMG7, SMPD4, SMPDL3B, SNAPIN, SNRNP40, SNTG2, SNX27, SNX7, SOAT1, SOWAHC, SP100, SP110, SP140, SP140L, SP9, SPAG16, SPAG17, SPATA17, SPATA21, SPATA31H1, SPATA46, SPHKAP, SPOCD1, SPTA1, SRBD1, SRSF11, SSUH2, SSX2IP, ST7L, STAC, STAMBP, STARD7, STK11IP, STK25, STK36, STON1, STON1-GTF2A1L, STPG1, STPG4, STRIP1, SUCLG1, SUCO, SULT1C2, SULT6B1, SYDE2, SYTL1, SZT2, TACR1, TACSTD2, TADA3, TAF1A, TAF1B, TAMM41, TANC1, TARBP1, TARS2, TAS1R1, TAS1R2, TAS1R3, TATDN2, TATDN3, TBC1D5, TBC1D8, TBCE, TBX19, TCF7L1, TCHH, TCHHL1, TDRD5, TDRKH, TEKT2, TEKT4, TESK2, TEX261, TEX38, TFAP2E, TFB2M, TGM4, TGOLN2, THADA, THBS3, THEM5, THSD7B, THUMPD3, TIE1, TIGD1, TIMCC, TINAGL1, TLR5, TMCO1, TMCO4, TMED5, TMEM131, TMEM237, TMEM278, TMEM52, TMEM54, TMEM59, TMEM63A, TMEM79, TMEM87B, TMIE, TMOD4, TNFAIP6, TNFRSF18, TNN, TNNI3K, TNNT2, TNS1, TOE1, TOGARAM2, TOP2B, TOPAZ1, TOR1AIP1, TOR3A, TP53BP2, TP53I3, TRABD2A, TRAF3IP3, TRAF5, TRAIP, TRAK1, TRAK2, TRANK1, TRIM45, TRIM54, TRMT61B, TRNT1, TRPM8, TSEN2, TSPYL6, TSSK3, TTC21A, TTC21B, TTC24, TTC27, TTC31, TTC4, TTC7A, TTF2, TTL, TTLL10, TTLL3, TTLL4, TTN, TUBA3E, TUFT1, TYW5, UBA7, UBE2U, UBR4, UBXN11, UBXN2A, UCN2, UFC1, UGGT1, UGT1A3, UGT1A5, UGT1A8, UGT1A9, ULK4, UNC50, UNC80, UQCRC1, URB2, USH2A, USP4, USP40, UTP11, UTP25, VAV3, VIL1, VILL, VIPR1, VIT, VPS13D, VPS45, VPS54, VPS72, VRK2, VWA3B, VWA5B1, WBP1, WDCP, WDPCP, WDR3, WDR33, WDR35, WDR43, WDR47, WDR54, WDR6, WDR64, WDR75, WDR77, WDSUB1, WLS, WNT10A, XCL1, XDH, XIRP1, XIRP2, XPC, XRCC5, XYLB, YARS1, YIPF1, YY1AP1, ZC3H6, ZC3H8, ZCWPW2, ZDBF2, ZFAND2B, ZFP69, ZFP69B, ZFYVE9, ZKSCAN7, ZMYM6, ZNF124, ZNF142, ZNF197, ZNF501, ZNF502, ZNF514, ZNF593, ZNF620, ZNF621, ZNF638, ZNF669, ZNF670, ZNF672, ZNF678, ZNF687, ZNF692, ZNF697, ZNF852, ZP4, ZRANB3, ZSCAN20, ZSWIM2, ZSWIM5, ZYG11A, ZZZ3
Column: elife-53449-supp2.xls-Healthspan-all-gene
Caption: genes reached statistical significance under FDR p-value cut-off of 0.05 (Supplementary file 1 and **Supplementary file 2**)  Statistics from gene burden test for healthspan in UKB.Burdens of ultra-rare PTVs for each gene were compared between subjects with short and long healthspan in both sexes, and separately in females and males

Genes (671): ABCA12, ABCA4, ABCB6, ABCG5, ABCG8, ABHD1, ABI2, ABL2, ACADL, ACKR1, ACKR2, ACOT11, ADAM15, ADAMTSL4, ADCY10, ADCY3, ADGRF3, AGAP1, AGL, AGXT, ALK, ALMS1, ALPG, ALS2CL, AMPD2, AMY2A, ANGPTL3, ANKAR, ANKMY1, ANKRD35, ANKRD36, ANKRD53, ANKRD65, ANKZF1, ANO7, AOX1, APLF, APOB, AQP10, ARHGEF16, ARHGEF19, ARHGEF4, ARMC9, ASB17, ASB18, ASNSD1, ASPM, ASTL, ATAD3B, ATG4C, ATIC, ATP1A4, ATRIP, AVPR1B, AXDND1, B3GALNT2, BCS1L, BECN2, BNIPL, BRDT, BTBD19, C1QTNF12, C1orf167, C2orf81, C3orf62, C8A, C8B, CA14, CACHD1, CACNA1S, CACYBP, CAPN10, CAPN13, CAPN14, CAPN7, CAPN8, CASP10, CATSPERE, CATSPERT, CC2D1B, CCDC121, CCDC138, CCDC148, CCDC150, CCDC17, CCDC18, CCDC181, CCDC27, CCDC74B, CCT4, CD1B, CD1D, CD46, CD48, CD8B, CDC14A, CDCP1, CDHR4, CDK11A, CDK15, CDK18, CEBPZ, CENPF, CEP85, CFAP210, CFAP221, CFAP276, CFAP45, CFAP57, CFAP65, CFAP74, CGN, CHD1L, CHRNG, CIB4, CIMIP2C, CIMIP6, CIROZ, CIRSR, CLCA4, CLCNKB, CLEC4F, CLHC1, CNGA3, CNKSR1, CNTN6, COG2, COL16A1, COL24A1, COL4A3, COL6A3, COL7A1, CPLANE2, CPO, CPT2, CPTP, CR1, CR1L, CR2, CRB1, CRIM1, CRNN, CROCC, CROCC2, CRYBA2, CRYBG2, CSF3R, CYB5R5, CYP20A1, CYP4B1, CYP8B1, DALRD3, DARS1, DARS2, DBT, DCLRE1B, DCST1, DDX20, DEMA1, DENND2C, DHX57, DIS3L2, DISC1, DISP1, DLEC1, DNAH14, DNAH6, DNAH7, DNAI3, DNAJC10, DNALI1, DNASE2B, DNMT3A, DNPEP, DOCK10, DOCK7, DPP4, DPYD, DRAXIN, DRC1, DYNC2LI1, DYSF, ECEL1, ECM1, EDAR, EDEM1, EFCAB7, EFHB, EIF5B, ELMOD3, ELP6, EML4, EML6, EPHB2, EPS8L3, ERCC3, ERICH3, ERO1B, ESPNL, EXO1, EXOG, EXTL2, F13B, F5, FAM124B, FAM131C, FAM151A, FAM161A, FAM167B, FAM194C, FAM89A, FANCD2, FAP, FARP2, FASTKD1, FBLIM1, FBLN2, FCGR2B, FCRL3, FCRLB, FER1L5, FEZ2, FHAD1, FIGLA, FIRRM, FLACC1, FLG, FLG2, FLVCR1, FMN2, FMO2, FMO4, FMO5, FN1, FOXO6, FSIP2, FYB2, FYCO1, GALNT15, GALNT2, GALNT3, GARIN4, GASK1A, GBP3, GBP4, GBP5, GBP6, GCFC2, GCKR, GDAP2, GDF7, GEN1, GGCX, GJC2, GLB1L, GOLGA4, GPA33, GPAT2, GPATCH4, GPD2, GPR153, GPR161, GPSM2, GRB14, GRIP2, GSTM2, GSTM5, GTF3C3, GYPC, H3C13, H6PD, HAAO, HACL1, HCRTR1, HEATR5B, HENMT1, HFM1, HHIPL2, HMCN1, HMGB4, HRNR, HSPG2, HTR2B, HYCC2, HYI, IAH1, IARS2, IDH1, IFI16, IFIH1, IFT172, IGFN1, IGSF9, IL18R1, IL36G, INSRR, INTS11, IQCC, IQGAP3, ITGA10, ITGA4, ITPRID2, ITSN2, IVL, JMJD4, KANK4, KANSL1L, KCNH8, KDM5B, KIAA1614, KIAA2012, KIF15, KIF9, KLHDC7A, KLHL12, KLHL17, KRTCAP3, L1TD1, LAMB2, LAMB3, LAMC2, LARS2, LAX1, LCLAT1, LCT, LDLRAD2, LGR6, LHCGR, LIMS2, LPIN1, LRIG2, LRP2, LRRC40, LRRC42, LRRC71, LRRFIP2, LRRIQ3, LTF, LY75, LY9, LYPLAL1, LYST, MACF1, MAP10, MAP3K19, MAP3K6, MAP4, MASP2, MAST2, MBOAT2, MED8, MEGF6, METTL18, METTL25B, METTL8, MKRN2, MLH1, MNMIP1, MOGAT1, MON1A, MPC2, MPL, MPZL1, MROH7, MRPS9, MSH6, MST1, MST1R, MSTO1, MTIF2, MTMR11, MTR, MUTYH, MYO3B, MYO7B, MYOC, MYOM3, NADK, NBAS, NBEAL1, NBEAL2, NBPF1, NBPF10, NBPF3, NBPF9, NCKAP1, NDUFA10, NEB, NEK10, NES, NEUROD1, NHSL3, NIBAN1, NID1, NIT1, NLRC4, NMS, NOC2L, NOP58, NPHP4, NPL, NUAK2, NUDT17, NUP210, NVL, OBSCN, OLFML2B, OLFML3, OR2T27, OR2T34, OR6K2, ORC4, OSBPL10, OSCP1, OTOF, OTUD3, OXER1, OXNAD1, PACC1, PADI2, PADI4, PASK, PATJ, PBXIP1, PCARE, PCNX2, PDCL3, PDE11A, PDE4DIP, PEAR1, PER3, PGAP1, PHTF1, PIGC, PIGF, PIGV, PLA2R1, PLB1, PLCD4, PLEKHH2, PLEKHN1, PLXNA2, PMF1, PMS1, PNPT1, PODN, POLR1A, POLR3C, PPFIA4, PPM1B, PPP2R5A, PRAMEF1, PRAMEF12, PRELP, PRG4, PRKAA2, PRKAG3, PRKAR2A, PROM2, PRRC2C, PRSS38, PSRC1, PTGER3, PTH2R, PTPN14, PTPN22, PTPN7, PXDN, RABGAP1L, RAD51AP2, RAD54L, RANBP2, RAPH1, RASGRP3, RAVER2, RBM34, RCSD1, RERE, RESP18, RFX8, RGPD1, RGPD2, RGPD3, RGPD4, RGS2, RHBG, RMDN2, RNF115, RNF207, RNPEP, RO60, RPAP2, RPF1, RPTN, RUFY4, RYR2, SAMD11, SCCPDH, SCN10A, SCN11A, SCN7A, SCN9A, SCNN1D, SDE2, SEC16B, SELENOF, SELENON, SELP, SEMA3B, SEMA4A, SEMA4F, SEMA6C, SEPTIN10, SERINC2, SETMAR, SFTPB, SFXN5, SHISA5, SLAMF7, SLC16A1, SLC16A4, SLC19A3, SLC1A7, SLC22A14, SLC23A3, SLC25A34, SLC26A9, SLC30A7, SLC35F5, SLC3A1, SLC4A1AP, SLC6A20, SLC9A4, SLC9C2, SMARCAL1, SMPD4, SMPDL3B, SNTG2, SNX27, SP100, SP110, SP140, SP9, SPAG17, SPATA31H1, SPHKAP, SPOCD1, SPTA1, SRBD1, SSUH2, SSX2IP, ST7L, STK11IP, STK36, STRIP1, SUCO, SYDE2, SYTL1, TADA3, TAF1A, TAF1B, TARBP1, TAS1R1, TBC1D8, TBCE, TCHH, TDRD5, TDRKH, TEKT2, TEKT4, TESK2, THADA, THEM5, THSD7B, THUMPD3, TIE1, TIGD1, TIMCC, TMCO1, TMCO4, TMED5, TMEM52, TMEM63A, TMIE, TNFRSF18, TNN, TNNI3K, TOP2B, TOR1AIP1, TOR3A, TP53BP2, TP53I3, TRAF5, TRANK1, TRIM45, TRMT61B, TRPM8, TSEN2, TTC21A, TTC21B, TTC24, TTC27, TTC31, TTC7A, TTF2, TTLL3, TTLL4, TTN, TUBA3E, TUFT1, UBA7, UBE2U, UBR4, UBXN11, UBXN2A, UCN2, ULK4, UNC80, URB2, USH2A, USP4, USP40, UTP11, VAV3, VIL1, VILL, VIT, VPS13D, VRK2, VWA3B, VWA5B1, WDCP, WDPCP, WDR3, WDR33, WDR35, WDR43, WDR64, WDR77, WDSUB1, WLS, WNT10A, XDH, XIRP1, XIRP2, XPC, XRCC5, YARS1, YY1AP1, ZC3H6, ZDBF2, ZFAND2B, ZKSCAN7, ZMYM6, ZNF124, ZNF142, ZNF502, ZNF620, ZNF638, ZNF669, ZNF670, ZNF672, ZNF678, ZNF692, ZNF697, ZNF852, ZP4, ZRANB3, ZSWIM2, ZSWIM5, ZZZ3
Column: elife-53449-supp2.xls-Females-gene

Genes (708): AADACL3, ABCA4, ABCB10, ABCB6, ABCG5, ACADL, ACADM, ACOXL, ADAM15, ADAMTSL4, ADCY10, ADGRF3, ADGRL4, ADRA2B, AGAP1, AGL, AHCTF1, AKNAD1, ALDH4A1, ALLC, ALMS1, ALPG, ALPP, ALS2, ALS2CL, AMER3, AMPD1, AMY2B, ANKAR, ANKMY1, ANKRD36, ANKRD53, ANKRD65, ANKZF1, ANO10, ANO7, ANXA4, ANXA9, AOX1, AP4B1, APLF, APOB, AQP12B, ARHGAP29, ARHGEF10L, ARHGEF16, ARHGEF19, ARHGEF4, ARMC9, ASAP3, ASB18, ASNSD1, ASPM, ATAD3B, ATAD3C, ATIC, ATP1A4, ATP2B2, ATP6V1B1, ATP6V1C2, ATP8B2, ATPAF1, AUNIP, AVPR1B, AXDND1, BAZ2B, BCAN, BCL2L15, BCS1L, BEST4, BLZF1, BOK, BRDT, BROX, BSND, BTBD19, BTBD8, C1D, C1GALT1C1L, C1orf167, C1orf56, C1orf87, C2orf68, C2orf81, C8A, C8B, CA14, CACHD1, CACNA1S, CAND2, CAPN10, CAPN13, CAPN14, CAPN2, CAPN9, CAPZA1, CARF, CASP9, CASQ1, CATSPERE, CATSPERT, CC2D1B, CCDC13, CCDC138, CCDC141, CCDC142, CCDC17, CCDC18, CCDC27, CCDC30, CCDC93, CCR2, CD101, CD1E, CD302, CDC14A, CDC20, CDCA8, CDCP2, CDK11A, CDK15, CELSR3, CENPF, CEP104, CEP350, CERKL, CFAP210, CFAP221, CFAP276, CFAP57, CFAP65, CFAP74, CFHR4, CFHR5, CGN, CHD1L, CHI3L1, CHIA, CHRND, CHRNG, CIROZ, CIRSR, CKAP2L, CLCA1, CLCA4, CLCN6, CLCNKA, CLCNKB, CLHC1, CMKLR2, CMPK1, CNGA3, CNKSR1, CNNM4, CNR2, CNST, CNTN4, CNTN6, COBLL1, COG2, COL11A1, COL16A1, COL24A1, COL4A3, COL4A4, COL6A3, COL7A1, COL9A2, COLGALT2, COQ8A, CPNE9, CPS1, CPT2, CR1, CR1L, CR2, CRB1, CREG1, CROCC, CROCC2, CRYBG2, CYP1B1, CYP4A11, CYP4Z1, CYS1, CZIB, DAP3, DCDC2B, DCST1, DDX20, DENND1B, DENND4B, DGKD, DISC1, DISP3, DLEC1, DNAH14, DNAH6, DNAH7, DNAI4, DNAJC10, DNAJC16, DNMT3A, DNPEP, DNTTIP2, DOCK10, DOCK7, DPH2, DPP4, DPT, DPYD, DQX1, DRAM2, DTNB, DUSP11, DUSP12, DYNLT5, DYSF, ECM1, EFCAB7, EFHB, EHBP1, EIF2AK3, EIF5B, ELAPOR1, EMC1, EMILIN1, EML4, EML6, EPHA10, EPHA8, ERFE, ERICH3, ERO1B, ESPN, ESPNL, ETAA1, EXO1, EXOC6B, EXOSC10, EXOSC7, EXTL1, FAHD2B, FAM124B, FAM178B, FAM194C, FAM229A, FAM89A, FANCD2, FAP, FARP2, FASTKD1, FASTKD2, FBXO48, FBXW12, FCGR1A, FCGR2C, FCRL1, FCRL2, FCRL4, FER1L5, FGGY, FHAD1, FIRRM, FLG, FLG2, FMN2, FMO4, FRRS1, FSIP2, FYB2, FYCO1, GABPB2, GADL1, GALM, GALNT14, GALNT3, GASK1A, GBP1, GBP2, GBP5, GBP7, GCC2, GCFC2, GCKR, GEN1, GJC2, GLB1, GLB1L, GLMN, GLMP, GLRX2, GNAT1, GON4L, GORASP1, GPA33, GPAT2, GPATCH11, GPHRA, GPHRB, GPN1, GPR157, GPR35, GPR75, GTF3C3, HADHA, HEATR1, HEATR5B, HECTD3, HFM1, HHATL, HHIPL2, HIVEP3, HMCN1, HMGCS2, HOXD12, HRNR, HSD3B2, HSPG2, HTR2B, IBA57, ICA1L, IDH1, IFI16, IFI44, IFIH1, IFT172, IFT54, IGFN1, IGSF8, IGSF9, IL17RE, IL36G, INAVA, INKA2, INPP5B, INSRR, IQGAP3, IRAK2, IRS1, ITGA10, ITGA6, ITGB6, ITPRID2, ITPRIPL1, ITSN2, JMJD4, KANSL1L, KCNH8, KCTD3, KIAA1614, KIAA2012, KIF14, KIF15, KIF17, KIF2C, KIF9, KIFAP3, KLHDC8A, KLHL17, KLHL21, KLHL30, KLHL40, KLHL41, KMO, KYNU, L1TD1, LAD1, LAMB3, LDAH, LEPR, LNPK, LOXL3, LPIN1, LRIG2, LRPPRC, LRRC42, LRRC52, LRRC71, LRRFIP2, LRRIQ3, LTAP1, LTBP1, LTF, LUZP1, LY75, MAB21L3, MACF1, MAEL, MAP3K19, MAP3K6, MARCO, MASP2, MATN3, MCOLN3, MDH1, MEGF6, MERTK, MFF, MFSD2B, MIB2, MNMIP1, MOGS, MORN1, MPP4, MR1, MROH2A, MROH7, MRPL37, MSH4, MSH6, MST1, MST1R, MTIF2, MTMR11, MTMR14, MTOR, MYO3B, MYO7B, MYOM3, NADK, NBAS, NBEAL1, NBEAL2, NBPF1, NBPF10, NBPF26, NBPF3, NBPF4, NBPF9, NCKIPSD, NDUFAF7, NEB, NEK10, NES, NEXN, NFYC, NHSL3, NIBAN1, NIF3L1, NIFK, NKTR, NMI, NOC2L, NOP58, NPHP1, NPHP4, NPPA, NPPB, NR1I3, NUDT17, NUP210, NUP210L, NVL, OBSCN, OBSL1, ODF2L, OLFML2B, OMA1, OR10J1, OR2AK2, OR2L8, OR2T27, OR2T35, OR2T8, OR6F1, ORC4, OSBPL6, OTOF, OXCT2, PADI4, PADI6, PAFAH2, PAPOLG, PAPPA2, PAQR6, PARD3B, PASK, PATJ, PCARE, PCNX2, PCSK9, PDE11A, PDE4DIP, PDK1, PEAR1, PECR, PER3, PGBD2, PGD, PGLYRP4, PHTF1, PIK3R3, PIKFYVE, PIP5K1A, PLA2R1, PLB1, PLCD1, PLCD4, PLEKHG5, PLEKHH2, PLEKHN1, PMS1, POLR3C, POMGNT1, POTEE, POTEF, POTEI, PP2D1, PPFIA4, PPM1J, PPOX, PPP1R1C, PPP1R21, PPP2R5A, PPP4R3B, PRAMEF10, PRAMEF4, PREB, PRELP, PREPL, PSD4, PTCD3, PTCH2, PTGER3, PTH2R, PTPN18, PTPN22, PTPN23, PUS10, PUSL1, RAB11FIP5, RABIF, RAD18, RAD51AP2, RAD54L, RAPH1, RAVER2, REN, RESP18, RETSAT, RGPD1, RGPD2, RGPD3, RGPD4, RGS7, RHBG, RIT1, RNASEL, RNF19B, RNF207, RNF223, RNPEP, RPTN, RUFY4, RYR2, SAMD11, SCN10A, SCN11A, SCN7A, SCN9A, SCNN1D, SCTR, SDC1, SEC16B, SEMA4A, SEMA4F, SEMA6C, SEPTIN10, SETMAR, SFT2D3, SGO1, SGO2, SH3YL1, SHCBP1L, SLAMF9, SLC1A7, SLC22A13, SLC22A14, SLC25A24, SLC26A9, SLC2A7, SLC30A7, SLC35F5, SLC3A1, SLC44A3, SLC45A1, SLC4A1AP, SLC5A9, SLC6A20, SLC6A9, SLC9C2, SLFNL1, SMARCAL1, SMG7, SMPDL3B, SNX27, SNX7, SOAT1, SP100, SP140, SPAG16, SPAG17, SPATA21, SPATA31H1, SPTA1, SRBD1, SSUH2, STARD7, STK11IP, STK25, STK36, STON1, STON1-GTF2A1L, STPG1, STPG4, SUCLG1, SULT6B1, SZT2, TACSTD2, TAF1B, TARBP1, TARS2, TAS1R3, TBC1D5, TBC1D8, TBCE, TCF7L1, TCHH, TCHHL1, TEKT4, TESK2, TEX38, TFAP2E, TGM4, TGOLN2, THADA, THBS3, TIE1, TLR5, TMEM237, TMEM59, TMIE, TNN, TNNI3K, TOGARAM2, TOR1AIP1, TRAIP, TRAK2, TRANK1, TRIM45, TRMT61B, TRNT1, TSEN2, TTC21A, TTC21B, TTC7A, TTLL10, TTLL3, TTN, TUBA3E, UBA7, UBE2U, UBXN11, UGT1A8, UGT1A9, ULK4, UNC80, UQCRC1, URB2, USH2A, UTP11, VAV3, VIL1, VIPR1, VIT, VPS13D, VPS45, VWA3B, VWA5B1, WDPCP, WDR3, WDR35, WDR43, WDR47, WDR54, WDR6, WDR64, WDR75, WLS, XCL1, XDH, XIRP1, XIRP2, YY1AP1, ZDBF2, ZFAND2B, ZFYVE9, ZKSCAN7, ZMYM6, ZNF142, ZNF501, ZNF620, ZNF672, ZNF678, ZRANB3, ZSCAN20, ZYG11A
Column: elife-53449-supp2.xls-Males-gene

Genes (748): A3GALT2, ABCA4, ABCG5, ACADM, ACMSD, ACOT11, ACOXL, ACTN2, ADAM15, ADAM17, ADCY10, AGBL4, AGBL5, AGMAT, AIRIM, AKNAD1, ALG6, ALK, AMMECR1L, AMPD2, AMY2A, ANGPTL7, ANKRD35, ANKRD36, ANKRD53, ANKRD65, ANXA9, APLF, APOA2, ARHGEF19, ARHGEF33, ASPM, ASTL, ATAD3A, ATAD3B, ATF6, ATP13A2, ATP1A4, ATP6V0B, ATP8B2, ATPAF1, AUNIP, AVPR1B, BABAM2, BAZ2B, BCAR3, BEND5, BEST4, BMP8A, BOLA3, BRDT, BSND, BTBD19, BTBD8, BUB1, C1D, C1QL2, C1orf115, C1orf116, C1orf167, C1orf185, C1orf216, C1orf56, C1orf94, C2CD4D, C2orf68, C2orf78, C2orf81, C4BPB, C8A, C8B, CA14, CACHD1, CACNA1S, CALML6, CAPN14, CAPN9, CAPZA1, CASQ2, CATSPER4, CATSPERE, CC2D1B, CCDC121, CCDC141, CCDC142, CCDC148, CCDC17, CCDC18, CCDC181, CCDC185, CCDC24, CCDC27, CCDC30, CCDC74A, CCDC74B, CCDC88A, CD1B, CD1E, CD207, CD84, CD8A, CDC14A, CDC42EP3, CDCA8, CDCP2, CDK11A, CEBPZ, CELA2A, CELA2B, CELA3B, CENPF, CENPO, CEP350, CEP85, CFAP210, CFAP221, CFAP276, CFAP36, CFAP74, CFHR5, CGN, CHD1L, CHD5, CHIT1, CIB4, CIMIP2C, CIMIP5, CIROZ, CIRSR, CLCA1, CLCA2, CLCA4, CLCNKA, CLCNKB, CLSPN, CMPK1, CNIH4, CNKSR1, COG2, COL11A1, COL16A1, COL24A1, COLGALT2, COX20, COX7A2L, CPLANE2, CPSF3, CPT2, CPTP, CR1, CR1L, CR2, CREG1, CREG2, CRIPT, CROCC, CRTC2, CRYBG2, CRYZ, CSDE1, CSF3R, CSRNP3, CTRC, CTSE, CTSS, CTTNBP2NL, CYB5R5, CYP4A11, CYP4A22, CYP4X1, DAB1, DAP3, DARS1, DARS2, DCDC2B, DCLRE1B, DCST1, DDX20, DEGS1, DENND2C, DENND2D, DENND4B, DHCR24, DHX57, DIO1, DISP1, DNAH14, DNAH6, DNAI3, DNAJC16, DNAJC5G, DNAJC6, DNALI1, DNMT3A, DNTTIP2, DOCK7, DPT, DPYD, DQX1, DRAM2, DUSP12, DYNLT4, DYSF, E2F2, ECM1, EDAR, EDEM3, EFR3B, EIF2AK2, EIF3I, EIPR1, EMILIN1, EML4, EML6, ENAH, EPB41, EPCAM, EPHA2, EPHA8, EPHB2, EPHX1, ERICH3, ERMAP, ERMN, ESRRG, ETAA1, EVI5, EVX2, EXO1, EXOSC10, EXTL1, F5, FAAH, FABP1, FAM131C, FAM161A, FAM167B, FAM178B, FAM228A, FAM89A, FANCL, FBLIM1, FBLN7, FBXO2, FBXO6, FCGR2B, FCN3, FCRL2, FCRL6, FCRLB, FER1L5, FEZ2, FGGY, FKBP7, FLAD1, FLG, FLG2, FMN2, FMO3, FNDC7, FOXD3, FOXJ3, FSHR, GABPB2, GABRD, GALE, GARIN4, GBP1, GBP2, GBP3, GBP4, GBP5, GBP6, GBP7, GCC2, GCKR, GDF7, GEMIN6, GIPC2, GJA5, GJA9, GJB3, GLI2, GLMN, GLMP, GLRX2, GLUL, GNL2, GOLPH3L, GOLT1A, GORAB, GPA33, GPAT2, GPATCH11, GPATCH2, GPBP1L1, GPD2, GPHRA, GPHRB, GPN1, GPR137B, GPR148, GPR153, GPR37L1, GPR39, GPSM2, GRB14, GSTM2, GSTM5, GTF2B, H6PD, HAAO, HCRTR1, HEATR1, HEATR5B, HECTD3, HFM1, HHIPL2, HIVEP3, HJV, HMCN1, HMGB4, HNMT, HOOK1, HOXD1, HOXD11, HRNR, HSD17B7, HSPG2, HYI, IFI16, IFIH1, IFT172, IFT70A, IGFN1, IGSF3, IGSF9, IL12RB2, IL18R1, IL18RAP, IL19, IL1R2, IL36R, ILDR2, IMMT, IMP4, INO80B, INSIG2, INSRR, INTS11, IRF2BP2, ITGB6, ITLN1, ITLN2, ITSN2, IVL, KCNQ4, KCTD3, KDM1A, KDM3A, KDM5B, KHK, KIAA0319L, KIAA1614, KIDINS220, KIF14, KIFAP3, KLHDC7A, KLHL21, KLHL23, KLHL41, KPRP, KRTCAP3, KYNU, L1TD1, LAD1, LAMB3, LAMC1, LAMC2, LBH, LCE1D, LCE2B, LCE3D, LCLAT1, LCT, LDAH, LEFTY1, LEFTY2, LIMS1, LINGO4, LMAN2L, LNPK, LPIN1, LRIF1, LRIG2, LRP2, LRPPRC, LRRC42, LRRC8C, LRRIQ3, LTAP1, LUZP1, LY75, LY9, LYPD6, MAB21L3, MAGI3, MAN1A2, MAP10, MAP3K19, MAP3K6, MARCHF7, MARCO, MASP2, MAST2, MATN1, MCOLN3, MED18, MED8, MERTK, METTL25B, MIB2, MIGA1, MKNK1, MMACHC, MMP23B, MNMIP1, MOGS, MPL, MPZL1, MROH7, MROH9, MRPL19, MRPL20, MRPL35, MRPS14, MRPS15, MRPS21, MSH4, MTIF2, MTMR11, MTR, MTX2, MYBPH, MYO3B, MYO7B, MZT2B, NADK, NAV1, NBAS, NBPF1, NCKAP1, NCKAP5, NDUFS5, NEB, NECAP2, NES, NEURL3, NHSL3, NIBAN1, NID1, NIT1, NLRC4, NMI, NMS, NOTO, NPHP4, NRAS, NT5C1B, NUF2, NUP210L, OBSCN, ODF2L, OLFML3, OPRD1, OR11L1, OR14C36, OR2AK2, OR2G6, OR2L2, OR2L5, OR2L8, OR2M7, OR2T27, OR6K2, OR6Y1, ORC4, OTOF, OXCT2, P3H1, PACC1, PADI2, PADI4, PAFAH2, PAPPA2, PAQR6, PAQR7, PATJ, PCARE, PCNX2, PCSK9, PCYOX1, PDCL3, PDE1A, PDE4DIP, PDK1, PER3, PEX13, PFDN2, PGBD2, PGLYRP4, PGM1, PHACTR4, PHTF1, PIAS3, PIGF, PIGK, PIGM, PIGV, PIK3C2B, PIK3R3, PINK1, PJVK, PLA2G2F, PLA2R1, PLB1, PLEKHG5, PLEKHM2, PLEKHO1, PLOD1, PLPPR4, PNRC2, POMGNT1, POTEF, POTEI, PPM1J, PPP1R21, PPP2R5A, PRAMEF1, PRAMEF10, PRAMEF15, PRAMEF19, PRAMEF4, PREB, PRELP, PRKCE, PRKCZ, PRRC2C, PSEN2, PTBP2, PTGER3, PTPN18, PTPN22, PTPN7, PTPRC, PXDN, QTMAN, R3HDM1, RAB3GAP1, RAB6C, RAB6D, RABL2A, RAD54L, RALGPS2, RASSF5, RAVER2, RCSD1, REG1B, RETSAT, REV1, RFX8, RGPD1, RGPD2, RGPD3, RGS18, RGS7, RGSL1, RHBDL2, RHOB, RNF115, RNF207, RNPEP, ROR1, RPAP2, RPF1, RPTN, RSBN1, RTN4, RXFP4, RYR2, S100A2, SAMD11, SASS6, SCCPDH, SCMH1, SCN3A, SCNN1D, SDC1, SDE2, SELENBP1, SEMA4F, SEMA6C, SEPTIN10, SFTPB, SIX2, SLAMF6, SLAMF7, SLC25A24, SLC25A34, SLC26A9, SLC30A7, SLC35A3, SLC35E2B, SLC35F5, SLC3A1, SLC45A1, SLC50A1, SLC5A6, SLC5A9, SLC66A1, SLC6A9, SMC6, SMPD4, SMYD2, SNAP47, SOAT1, SPAG17, SPATA17, SPATA31H1, SPATA46, SPOCD1, SPR, SPRR1B, SRARP, SRBD1, STARD7, STK40, STON1-GTF2A1L, STRIP1, STRN, SUCLG1, SUCO, SULT1C2, SULT6B1, SUSD4, SYCP1, SZT2, TACSTD2, TAF1A, TAF5L, TANC1, TARBP1, TARS2, TAS1R1, TAS1R3, TBC1D8, TBCE, TCEA3, TCHH, TCHHL1, TDRD5, TDRKH, TEKT4, TESK2, TFAP2E, TGFBR3, THADA, THBS3, THRAP3, TIE1, TIMM17A, TLK1, TLR5, TMCO1, TMCO4, TMEM125, TMEM200B, TMEM234, TMEM59, TMEM63A, TMEM81, TMEM87B, TNFSF4, TNN, TNNI3K, TOE1, TOGARAM2, TOR1AIP1, TOR1AIP2, TP73, TRABD2B, TRAF3IP3, TRAF5, TRIM43, TRIM45, TRIM62, TRMT61B, TTC22, TTC31, TTC39A, TTC7A, TTL, TTLL10, TTLL7, TTN, TXNDC12, UBE2U, UBXN11, UBXN2A, UFC1, UHMK1, UNC50, URB2, USH2A, UTP25, VASH2, VAV3, VAX2, VHLL, VIT, VPS45, VPS72, VWA3B, VWA5B1, WDR3, WDR35, WDR43, WDR54, WDSUB1, XDH, XIRP2, YIPF1, YY1AP1, ZAP70, ZBED6, ZC3H8, ZFP69, ZFP69B, ZFYVE9, ZMYM6, ZNF514, ZNF672, ZNF687, ZNF697, ZRANB3, ZSCAN20, ZYG11A, ZZZ3
Column: elife-53449-supp1.xls-Lifespan-gene
Caption: Interestingly, none of the genes reached statistical significance under FDR p-value cut-off of 0.05 (**Supplementary file 1**)  Statistics from gene burden test for lifespan in UKB.Burdens of ultra-rare PTVs for each gene were compared between subjects with short and long lifespan

Paper: PMC7314550
